Source: Rummagene, which extracts columns of genes from supplementary tables. Genes are given as human symbols even where the study used another organism, and not in the table's order.

Genes (9): ID1 EPAS1 ATP1B1 OAT HES1 SNAI2 CXCL6 MAP3K8 ZFP36L1
Column: oncotarget-07-48011.nxml--Tumor_promoting_genes_up-regulated_in_Notch-high_PCas_and_induced_by_Notch1
Caption: in tumors according to Notch1 levels in at least 3 independent datasets (Supplementary Table **2**)  List of tumor promoting/suppressing genes that are induced/repressed by activated Notch1 in PC3 and or LNCaP cells and concomitantly differentially expressed in prostate tumors according to Notch1 levelsSymbolHES1EPAS1ATP1B1ZFP36L1SNAI2OATMAP3K8CXCL6ID1

Genes (840): NDUFAF1 HLA-F RRAS2 CREM CD44 ELL2 ATP6V1B2 RAD51AP1 TTF2 HMGCS2 VPS26A NEFL HMMR HDDC2 FN1 TIAL1 SMAD3 SERTAD2 CDC27 LSM6 AOX1 MLH1 PPM1B CD58 ATP2B4 CHAF1A DYRK1A TDG DZIP3 DDB2 FXR1 ST3GAL6 PLD1 BCKDHB AMMECR1 RAD51C TNFRSF21 MDFIC BHLHE40 RALA STRAP SEC23IP MELK PTP4A1 CENPE CENPI ID1 RNF2 MAP4K4 ALDH4A1 BMP2 CCN2 GSTM3 S100P DDX52 UBA2 ESPL1 ATXN2L TPM1 RASA1 MTA1 MAST4 BUB1B TFF2 PLK4 S100A10 PSIP1 DENND3 DPP4 IL13RA1 MYO1B CEP43 PKIG CAPN2 TP53I3 SLC6A12 RHOQ BUB1 SIKE1 RFC4 PLK1 NCAPH GSAP RNASEH2A ISL1 ARCN1 CCDC88C TYRO3 PKP1 RANBP1 PLPBP ARPP19 GINS1 GCHFR SPAG5 ACAA2 TAGLN3 RIPK1 FGL1 EPHB6 HIP1 UGT2B4 MCC CYP4F2 TPST1 RABGAP1 MCM7 CSN1S1 DHFR DPY19L1 USP33 ALB TRAIP BPGM MSH4 KIF23 TCF7 NKTR ANP32E MARCKS NUP153 PRKD3 SPC25 SNAPC1 PMP22 STOM VDAC1 LGMN GADD45G GOSR2 RNF144A HMGB3 TRIB2 RNASE4 PRRC2C MRPL28 ING2 MXI1 ASMTL PLAU SEC23A SPARC PDS5A WTAP PDCL CPE ATF2 NR3C1 STX6 PDE3A PLCL1 KIF14 IFIT1 KDM3A TIMELESS AGGF1 INPP5F STMN1 CKS1B NF1 RECQL4 TERF1 CCDC6 CBLB GTSE1 CITED1 CDV3 NUDT1 DYNC1I1 DSG2 TGIF1 ERCC4 SERPINB2 GADD45A MICAL2 GPSM2 EEA1 LRP6 SYCP2 AGR2 ABL1 UBXN7 RPA1 CENPF KCTD20 FEN1 CACNB3 SCARB1 CEACAM6 POLD3 FOXC1 CPOX BCL10 FBN1 EIF5B CXCL8 GJC1 FTO CDKN1A LGALS3 PSMC3IP ENC1 ARHGAP19 IL18 KPNA2 DLGAP5 MTFR1 EPHX1 LASP1 SMTN TUBA1A MCM5 PPP1R3D HSPA13 IL1R2 CRY1 BRD8 SAP18 TPX2 DBF4 LIG1 RGS5 ANXA3 SLC31A1 TFPI LHCGR PGGT1B SAMD4A JAK1 GNE ATP1B3 GATM RSAD2 PPIH ZNF253 NFYB MUTYH DNM1L SERINC3 GPC4 FOXM1 DEK TCN1 UROS PARP2 FYN EED EIF4H LHX2 AZIN1 PDE8A PNN TEAD1 MORC3 LPCAT4 POLE2 PAFAH1B2 PI3 SERPINB7 CDC25C ZNF267 PPP1R2 POLE3 BRCA2 MAOA ITK SAT1 HOXC4 ITGA2 PPP2R1B RAD54L SERPINB3 KCTD12 SNRNP27 IGF1R MAP3K8 OIP5 SMURF1 STK4 TNFRSF10D NDC80 RND3 CSRNP2 PKD2 MICA AHCYL1 GPR161 DTNA ADA RFC3 FCGBP TNFSF10 EIF2S3 BRD4 ZNF101 RCOR1 NHLH2 NR2C1 CARD10 RAF1 JAG1 SPA17 RGS19 VWA5A H1-2 SMAD2 IGFBP5 CHML CALR RXYLT1 ATP1B1 TEX30 CDC25A KIFC1 DYNC2LI1 CFDP1 ZNF43 GLUL MAGI2 CXCL6 CDK13 ITGA3 TMEM11 NCSTN FERMT2 TDO2 FGL2 UGP2 DOCK9 RECK TAF6L YAP1 CTSV POU2F1 TOPBP1 MTHFD2 GAS2L1 DDR2 EIF5 MICU2 CDC45 PIP5K1B GAB1 YBX3 MYO5A ADORA2B UTP14C LAMA3 TULP3 CLP1 ACVR1 MCM2 TRIB1 FANCI SCGN HBEGF ARFGEF2 MIA2 GSN MFAP3 YKT6 PLCG2 IRS1 COL17A1 POLR1F ZNF200 DRC3 MCM4 CKS2 ETV1 DUSP7 TFF3 SDHA ZBTB33 ARHGEF2 CIB1 COQ2 OAT ENPP2 NEK4 MDK INPP5E GNS PAWR HIF1A ARHGEF6 LRRC42 ZNF273 ELOVL5 WSB1 SCARB2 CSNK2A2 RAD21 NEMP1 PTPRG HSD3B2 TMEM41B IFNGR1 FEZ1 LRRC17 ZBTB18 MYBL1 SPEN ATP12A IQCK STRN STX16 NEK2 LHFPL2 MRE11 CXCL2 IL15RA PRKAR1A UBE2E3 KNTC1 ACADSB NASP EPB41L2 BTG2 WDHD1 AP1S2 NXT2 PLAGL1 FGF1 TIMP1 TOP2A CDK1 PRKDC PBX3 CTSC THSD7A BLM SLPI ASPA TSPAN8 ZNF749 ITGB3BP CASK MDC1 SERINC1 STK38 SQLE HAS2 ZNF354A MYOM2 CXCR4 CGGBP1 HSD3B1 KRT10 RIDA HSD17B2 TGFB1 INPP5D PSMD13 LZTS3 FPGT ADD3 CDK17 NCAPD2 SCGB1A1 CRYAB G3BP1 NCOA1 MED6 HTRA1 MXD1 PAK2 STIL HIPK3 SEL1L GFPT1 ARAP1 KRT75 NPTN ROBO1 HSPA2 CETN3 PLSCR1 BMP6 IL1B THUMPD1 ACTN1 STK24 UBA3 ZNF143 TTK SLIT2 BIRC5 GPLD1 LUC7L3 CCND1 HIC2 SKI PHLDA2 ZNF160 CAV1 RFC5 ERI2 H4C3 POU2AF1 ADNP PTGES3 SMC1A TOMM34 PRKAA1 PLOD2 RNF11 UBQLN2 NAP1L3 EMC2 RAB2A PPP2R5C SERPINB5 CELF1 OSMR PIGF ILF3 ZNF133 CACNB4 RAD9A NMT1 ALDOB RRM2 QSOX1 SYNM NFX1 ACAP2 PRKCH S100A3 EIF1B CDC6 RP2 BCL2L11 DAXX OFD1 EPAS1 SPOCK1 TNNC2 ARHGAP11A SETBP1 ATG12 TROAP SNRK ACSM1 CDKN2B SMNDC1 CAV2 RIN2 CDKN3 PKP2 P4HA1 TNC MTMR3 SOX4 AKR1B10 TRIO ANXA1 RRM1 CDKN2C STAT1 CDC7 FOSL2 S100A2 AP3S1 FOXJ3 HPX IPO8 HIVEP1 CUL2 ADGRG6 MTG1 FANCA AFP MKI67 CNN3 PTPN12 NR2C2 BAIAP2 KIF11 YWHAH DSP PLEKHB2 PCGF3 PSMC3 KRAS BAX LOX KRT15 TNKS KIF2C CHD1 HES1 PLCB1 RNF13 RECQL NOTCH3 CA6 ITCH GNB5 CEP135 RAB27B CCNE2 B4GALT4 KIF5C TIA1 TRAF3 POLA2 MED13L PDE3B CDK2 CCNT2 RGS3 CNP MAP3K4 MAD2L1 ARL6IP1 AURKA MAP4K5 SKP2 STK17A INPP5B ARNT DPYSL2 KIF20B MED21 STAM2 CXCL3 TBC1D31 MYBL2 TBR1 SMC4 ROR1 SLC9A6 RHOH EMP2 ITPR1 PCLAF MCM6 ABI1 ADAM17 INHBB ZBTB39 HAUS3 PIM1 TEK NAB1 DUSP5 ACYP1 NUP93 KIF3A SFN SELE RPGR F2R POLD1 CDT1 BAAT ZNF189 KANK1 EXO1 RCN2 ZWINT SMAD5 OSER1 IRF6 CREBZF TAF1C STK17B FKBP1A SARAF ANKRD40 TCEA2 DCK PDE4B NEB CA12 CCNB1 SOX9 NCOA2 HNRNPA0 MAP1B IFRD1 CDC20 PTTG1 SLC25A40 PTBP3 RAB29 TPST2 WNT5A GTF2A1 CRLF3 CCN1 ARL1 AKR7A2 FMR1 SERPINA1 UBFD1 UTP20 P4HA2 GNAS CYP1B1 AURKB CDC25B FCGR2A SPIB CUX1 LEPROT PPARD SERPINE2 CYTH1 GNA13 PCNA PLAT PPIC RPS6KA3 BTG1 VCL TGOLN2 HNRNPU PRP4K RB1 RSL1D1 SAXO6 COPB2 BTG3 BRCA1 DUT PLK2 PHF2 GGH DNA2 RIT1 KLF5 TFF1 ZFP36L1 TYMS MSX1 DYRK3 FAT1 BMP2K CCNA2 YAF2 ACBD3 NDUFA5 KITLG CCNF TGFB3 MYCL TM4SF1 GIPC1 CREBBP ETV6 PDE10A ELF4 RBFOX2 UBE2C BUB3 HSPA5 CTNNB1 DLG1 MICB ITGA1 FGFBP1 IGFBP3 ZNF91 TK1 TMPO SI MBD4 ADAM10 NFATC2IP CHEK2 ACTA2 RGS4 MMP7 SEC24B PTTG2 IL1RAP RHOBTB3 GSDME PTHLH WASF1 JADE3 IER3 SOCS2 CENPC DLC1 N4BP1 RPA3 NCAPD3 POLG SCD VRK1 KRT6A TMEM243 DHRS2 NRAS PRKACB CHEK1 PARG SULT1A1 BET1 SERPINB1 KRT16 SLBP H2AX SLC17A3 SNAI2 IFI44 MSN CCHCR1 HMGB2 PRIM1 IFNAR2 RAPGEF2 FLG RLF AGPS GPD2 TAGLN2 TAF15 CRKL CLEC2B RTN1 NEO1 CIRSR UPP1 TSC22D1 AGT CXADR LRP4 SEPTIN9 TAF11 PTPRJ NCOR2 PZP ARNT2 RBPMS FANCG SEMA6A
Column: oncotarget-07-48011-s002.xlsx-Foglio1-Unnamed_1
Caption: (FC = 3.3 and adjusted p-value = 0.0003 in PC3 cells by microarray data, **Supplementary Table 1**)

Genes (702): MALT1 CYB5A LOC391322 PUM3 WAPL TNFAIP2 PKN1 MBOAT2 RARS2 ENTPD6 EVI5 PKP3 TBL1X NME3 MTREX BTN3A3 PPEF2 H1-0 TMED10 EPHA5 ETF1 GSE1 TLE5 MMP1 EIF3I CCNG2 OSR2 SIM2 URM1 MAP2K1 ROCK2 NUCB2 PLPP1 OAS1 TBPL1 NCDN TOMM20 AP2B1 TBC1D30 IDS PLCB4 JMJD6 PCCA DUSP8 ACSM3 PDE9A SLC29A1 FST LDLR HPN PCNX2 KCNN4 TGM3 APRT ACTR2 ASNS HABP2 EHBP1 SLC1A1 TRIM14 SMPD1 NVL NRIP1 EFNB2 ATP5F1D PPFIBP2 FAAH MT2A CDK8 ANXA10 FASN RBL2 EPX ACTR3 TXK FKTN LUZP2 KHK MBP GLUD1 HIVEP2 UGT2B15 CD164 H3C10 FEZ2 TJP2 CBR3 PDIA5 ICA1 MAN2A2 SEC63 STARD5 FGF13 ELK4 LARP4B ANK3 WDR7 NCOA3 GLS ADRB2 SC5D PIK3R3 COASY PIGH ARG1 SLC7A6 DUSP4 ZDHHC17 UNC13B FAM216A TRMU DHCR24 RIOK3 RBP4 ABCA3 DNAJA2 ARFGAP3 ABI2 STEAP1 IGFBP4 SP100 RCC1 CPD CFTR DOP1B ANP32A CAMTA2 ABCC4 CLTB PIEZO1 ABLIM3 STK39 RAP1GDS1 RELN UAP1 HERC3 FECH ZHX2 EIF3A GLDC PQBP1 NPC1 SFXN3 CAND1 KLK3 SHANK2 UBE2N PPP2R2A COBLL1 IDI1 MTMR1 SLC4A4 SDC4 VWA8 XRCC5 CLGN LIPT1 PTPRR NDN ARG2 KCNJ3 WDR77 ASAP2 U2SURP NFIB LGALS8 POLR1C PKP4 HMGA2 MOAP1 PEG3 ABCC3 APOBEC3B GOLGA1 STK3 MRPL12 MNT ZFYVE16 CTSH ADK DMXL1 U2AF2 GDF15 ZNF345 FBXO28 OPA1 KBTBD11 SLC43A1 CLUH USP12 ATP11B DCAF8 ADCY9 HSD17B4 MAPK9 NEU1 SIAH2 NUP98 HOMER2 TOMM70 SIK1 PEX3 WASHC4 MRPS12 CASP4 TNK2 LIMCH1 LSM14A DEPP1 SACS SLC29A2 PGM5 DUSP2 UBE2G2 NAAA TMPRSS2 TESK2 TRMT1 DAP3 LPXN KRT18 FOXA2 SLC16A3 DEGS1 GCLC LRP8 PTPN18 RPS6KA2 RNF44 PDCD11 SUN2 RNF41 XPOT ADAM7 SPTSSA TRIM52 AGAP1 PA2G4 CEBPG FABP4 KLK1 CCSER2 RDH11 ATF5 LBP ETFA FAM3C LPAR1 CDC42BPA RAB11A BMX CEBPD PAIP1 UGT2B17 PPFIA2 MMP13 HEPH EZR GABRB3 NFAT5 SEMA3C CD46 IQGAP2 DKK1 AVL9 ACSL1 KRR1 PSMF1 C4BPB EIF3J HOXC6 FIG4 B3GNT3 ARF4 HSD11B2 RNF187 WNK1 PTGFR GTF3A TXNDC9 VPS45 C5 PRKD1 ANXA7 ZNF7 SLC27A2 SEL1L3 MIOS ARL2BP TXNL4A RBCK1 BAMBI PDZRN3 SERP1 CBS PRNP PRDX6 WDR45 KLF4 TYMP LSAMP PEBP1 ENDOD1 AIMP1 CREBL2 LTN1 PFDN6 KHDRBS3 SMARCA5 MEF2A NAP1L1 NDP RARB RB1CC1 TMED3 SNRPA1 GNG5 UPK1B GTF2H4 SLC20A2 TSC22D3 STXBP5L JTB AHNAK2 PSMD12 MYC BOP1 NTNG1 TTLL12 TSR1 TCF20 ME1 MAP3K5 NOP16 DDT PLCG1 STC2 FARS2 BIK AP1S1 COMT ZDHHC3 SLC16A6 CCNI HAPLN1 GMFB TSR3 NFRKB UBXN8 TOX3 ASPHD1 ARIH2 NOLC1 MPHOSPH9 NUP58 VPS13B LAMC1 RABGGTB PANK3 ARHGAP29 RNF114 HSPA9 MNAT1 CCND2 ACOX2 MCF2L TSPAN4 MRPL58 NTSR1 SIGLEC6 SEC24A TUBB2A LRBA ARHGAP6 NTS CHRM3 OGA GREB1 LPIN1 NCAM2 HEBP2 OXCT1 COBL CBX2 SORD CDK14 NADK NPEPPS BBX CLDN7 SMPDL3A MAF NBEAL2 PPP1R12A SMPDL3B ZNRD2 COL5A2 DSTN ARHGDIA ATRX ENOSF1 ABCB1 MEOX2 CTBP1 COL16A1 PRMT3 ZHX3 HMGCR AGXT KCNK1 PSG11 DNASE1L1 PRUNE2 TRAK1 MTRR UBE2I TRIM44 EPHA3 CLDN3 SEPTIN11 PREPL MBNL1 ABHD2 SYNGR2 DAPK1 SORL1 ADCY1 ADARB1 NEDD4L RIPK2 ATP5MG SHOC2 MGP FDFT1 ITSN2 ORC2 MYO6 EIF2S1 MTERF4 URI1 BRDT BBIP1 SRSF8 ZBTB43 BASP1 ENSA GATA2 RALGPS1 UBR2 NPRL2 PHLDA1 CHRND RRP12 COL4A5 JAG2 MPC2 MAPKAPK3 AKAP1 CDS1 TTN ABLIM1 TUBA4A GYPA UBE2V2 RAMP1 C6orf120 PHKB CLEC16A SLC30A4 DUSP1 ITIH2 MIA3 DESI1 UCHL3 VEGFC PURA GRIK1 NKX3-1 PRKCD SPECC1L PRKAR2B CSHL1 LIMK2 N4BP2L2 TLR6 ZMPSTE24 MB NAT1 SCAF11 OTUD4 CGREF1 USP9Y PLAAT3 COG5 CALD1 SNAPC5 CA1 MAPK10 MED8 GUCY1A1 NAPA RGS16 AR IGFBP2 SNAP91 ZIC2 ATP6V0E2 SPRYD7 THBS1 SMCHD1 GRB10 SCAMP1 PAFAH1B1 GTF2F2 TM7SF2 HIBCH ST3GAL1 JUN IL1RN CAMKK2 PTK2B GALNT3 MIPEP HTR1E ATP13A3 MSMB H2BC21 SBNO2 SPAST GOLGA4 TSPAN1 CBX6 MYH15 CD9 INSIG1 SLC11A2 KCNMA1 SKAP2 BICD1 ATP5MC1 HIRA GALK2 SEMA3F CRIP1 EXPH5 IRAK1 ABCE1 TOP6BL GLRX CAMSAP2 BCS1L PIP5K1A DOCK4 KLHL20 EMG1 E2F5 DDHD2 PSD3 DNAH7 CPEB3 PYGL EIF4B MOBP DDX21 AK2 NAMPT PHLPP2 PER2 DAG1 LSS KLK2 LOXL1 GPD1L NPAS2 ANXA9 SIGMAR1 PGRMC2 PPFIA3 VPS13A FRAT2 SRPK1 NACC2 TARS1 ITGB4 RRH CREG1 SLC7A8 KIDINS220 EEF1E1 ARHGEF10 KDM6B CLK1 SECTM1 PHF8 GK FBXO9 GALNT1 RANBP2 GNB1 COL9A3 PLPP3 PCBD1 RGS2 MAP2K5 SKIC3 SCNN1A LRIG1 MUC4 ATP6V1H CADM1 MAPKAPK5 TBC1D9 RWDD2A GSPT1 NAV3 MYB ABCC5 FAM120A MAZ DDC DIO1 KLF9 CDK19 CLIP1 CCNH DHCR7 ALCAM OPRPN MINAR1 IRAG2 PAFAH2 CCDC85B ATP2A2 AGL POP1 ACP3 NUAK1 WWC1 CILK1 DEAF1 MTMR9 WDR37 BCHE GJB5 WWP1 IFRD2 CDH17 MYCBP2 CCR7 EFNA5 HS3ST1 STRN3 SERPIND1 DFFB PIK3R1 GOLGA3 OPRK1 RFK GCNT1 KCNN3 EFCAB14 LRPPRC PCF11 PTGER4 FOXN3 RSU1 AFF1 TGIF2 ABCA2 LAMP2 JAK2 BDH1 PYCR1 SPRY1 BIN1 STX12 PARVB AMD1 CSRP1 REEP5 RPS6KB2 AIMP2 CTNNA2 ZBTB16 KDM6A MFHAS1 ABCD3 GABARAPL2 PSEN2 BLTP2 SRP72 DICER1 TBC1D1 PCMTD2 GLUD2 RO60 ACSL3 IER2 PNPLA4 TGFB2 DHX29 SLC23A2
Column: oncotarget-07-48011-s002.xlsx-Foglio1-Unnamed_12
Caption: (FC = 3.3 and adjusted p-value = 0.0003 in PC3 cells by microarray data, **Supplementary Table 1**)

Genes (49): OAT BHLHE40 IER3 GREB1 ANP32E ARHGEF2 PYCR1 MIPEP TUBB2A IGFBP4 AHNAK2 HOXC6 CBS ID1 KLK3 ZFP36L1 EPAS1 HEPH ASPA ITGB4 DUSP2 RND3 VWA5A HES1 KLF5 CGREF1 ADGRG6 GDF15 SNAI2 ITGA3 NOTCH3 ISL1 CAV2 CAV1 AOX1 CXCL6 TNC TNFAIP2 PLAU MUC4 KRT15 H1-2 ABCC4 MAP3K8 TFF3 STOM IL18 ROBO1 CLGN
Column: oncotarget-07-48011-s003.docx-0-Genes_up-regulated_in_Notch_high_PCas_and_induced_or_repressed_by_Notch2_in_PC3_and_or_LNCaP_cells
Caption: differentially expressed in tumors according to Notch1 levels in at least 3 independent datasets (**Supplementary Table 2**)

Paper: PMC5216996
